Paper: PMC2367572
Source: Rummagene, which extracts columns of genes from supplementary tables. Genes are given as human symbols even where the study used another organism, and not in the table's order.

Column: 1753-6561-1-S1-S150.nxml--Unnamed_0
Caption: A total of 67 expression phenotypes with strong linkage (p-value ≤ **3**)  Selected expression phenotypesa with significant evidence for linkage (LOD score ≥ 3.4) from genome scans identified in all data sets normalized by three different methodsGene symbolMCPYT521RNF11RASSF3RAB6CFAM8A1ZNF217CREB3PRPSAP1SPAG9SRPK2LOC81558IRF2BCL2PTPN22SDCBPOSBPPTPN1RGS12
Genes (17): BCL2 CREB3 FAM8A1 IRF2 OSBP PRPSAP1 PTPN1 PTPN22 RAB6C RASSF3 RGS12 RNF11 SDCBP SPAG9 SRPK2 YTHDC1 ZNF217
